Paper: PMC6404355
Gene lists read by software from the paper's tables and supplementary files (Rummagene). Names were converted to human gene symbols, whatever the organism studied; row order is not kept.

Column: 13036_2019_148_MOESM6_ESM.docx-0-Gene
Caption: least 3 days, THLE2, and Huh7 cells were treated with CHIR (control, 3 μM, **6**)  Table S1. List of the primers used in this study. (DOCX 19 kb)
Genes (6): CYP2E1, CYP3A4, AXIN2, CYP2B6, CYP1A2, ALB
